Paper: PMC10981076
Source: Rummagene, which extracts columns of genes from supplementary tables. Genes are given as human symbols even where the study used another organism, and not in the table's order.

Column: mmc1.xlsx-SCARFs-Confirmed_receptors_for_SARS-CoV-2_and_other_human_CoV; mmc2.csv--features_plot
Genes (45): ACE2, ADAM10, ADAM17, ANPEP, AP2A2, AP2M1, APOE, ASGR1, AXL, BSG, CD209, CD44, CHMP2A, CLEC4G, CLEC4M, CNTN1, CTSB, CTSL, DAXX, DPP4, FURIN, HSPG2, IFITM1, IFITM2, IFITM3, IL12RB1, IL1RAPL2, ITGB2, KREMEN1, LY6E, MUC1, MUC4, NANS, NRP1, RAB10, RAB14, RAB1A, RHOA, TAPT1, TLR2, TMPRSS11A, TMPRSS2, TMPRSS4, TOP3B, ZCRB1

Column: mmc3.csv--features_plot
Genes (41): ACE2, ADAM10, ADAM17, ANPEP, AP2A2, AP2M1, APOE, ASGR1, AXL, BSG, CD209, CD44, CHMP2A, CNTN1, CTSB, CTSL, DAXX, DPP4, FURIN, HSPG2, IFITM1, IFITM2, IFITM3, IL12RB1, ITGB2, KREMEN1, LY6E, MUC1, MUC4, NANS, NRP1, RAB10, RAB14, RAB1A, RHOA, TAPT1, TLR2, TMPRSS2, TMPRSS4, TOP3B, ZCRB1

Column: mmc4.csv--features_plot
Genes (7): BSG, CD44, CTSB, CTSL, FURIN, IFITM2, ITGB2

Column: mmc5.csv--features_plot
Genes (5): BSG, CTSB, CTSL, FURIN, ITGB2

Column: mmc6.csv--features_plot
Genes (5): APOE, CD44, IFITM2, IFITM3, LY6E

Column: mmc8.csv--features_plot
Genes (42): ACE2, ADAM10, ADAM17, ANPEP, AP2A2, AP2M1, APOE, ASGR1, AXL, BSG, CD209, CD44, CHMP2A, CLEC4M, CNTN1, CTSB, CTSL, DAXX, DPP4, FURIN, HSPG2, IFITM1, IFITM2, IFITM3, IL12RB1, ITGB2, KREMEN1, LY6E, MUC1, NANS, NRP1, RAB10, RAB14, RAB1A, RHOA, TAPT1, TLR2, TMPRSS11A, TMPRSS2, TMPRSS4, TOP3B, ZCRB1
